Paper: PMC7370044
Source: Rummagene, which extracts columns of genes from supplementary tables. Genes are given as human symbols even where the study used another organism, and not in the table's order.

Column: ijms-21-04715.nxml--Antigen
Caption: utilized to assess equal protein loading and transfer. Immunoblotting conditions were as described in **Table 1**  Immunoblotting conditionsG6PDGFPT1GLUT1GLUT3GLUT4GLUT6GLUT10HXIIO-GlcNAc
Genes (6): G6PD, GFPT1, SLC2A6, SLC2A4, SLC2A3, SLC2A1
